Gene lists read by software from the paper's tables and supplementary files (Rummagene). Names were converted to human gene symbols, whatever the organism studied; row order is not kept.

Genes (746): ABCB1, ABHD17A, ABLIM1, ABT1, ACADVL, ADAMTS10, ADAR, ADD2, ADGRE5, AHNAK, AIF1, ALOX5AP, AMFR, ANAPC11, ANK3, ANKHD1, ANKS1B, APOBEC3A, APOL6, ARHGEF26, ARID5B, ARL4C, ARL5B, ARMC10, ARPC2, ARPC5L, ASAH1, ASCL2, ASH1L, ATP13A2, ATP1B1, ATP5F1A, ATP5F1D, ATP5F1E, ATP5MC1, ATP5MC2, ATP5MC3, ATP5ME, ATP5MF, ATP5MG, ATP5MK, ATP5PD, ATP5PF, ATP8A1, ATRIP, AURKAIP1, AVPI1, AZIN1, B3GNT7, B4GALT1, BATF, BAX, BAZ2A, BCAP29, BCL2, BCL7C, BCLAF1, BFAR, BHLHE40, BNIP3L, BRD2, BRWD1, BST2, BTG2, BZW1, C16orf54, C19orf53, C1GALT1, C1orf122, C1orf174, C8orf82, CBR1, CCDC138, CCDC141, CCDC170, CCDC69, CCDC85B, CCND2, CCNH, CCNI, CCNL2, CCNT1, CD14, CD2, CD320, CD79B, CD81, CD83, CDC42SE1, CDH6, CDK11A, CDK17, CDK4, CDKN1B, CDKN2D, CEBPD, CEMIP2, CEP78, CFAP97, CHCHD10, CHD1, CHD2, CHIC2, CHMP1B, CHMP2A, CHMP4A, CHMP5, CHTF8, CIMAP1B, CIRSR, CISD1, CISD3, CISH, CLDN11, CLIC1, CLP1, CMPK1, CMPK2, CNOT2, COA3, COA4, COL8A1, COLGALT2, COQ10B, CORO7, COX5B, COX6B1, COX7A2, COX7C, CPTP, CREM, CRLS1, CRTAM, CRY1, CSNK1G3, CSNK2B, CST3, CTDSP1, CTPS1, CXCR4, CYBA, CYTIP, DAAM1, DAD1, DAZAP2, DBI, DCD, DCTN4, DDB2, DDIT3, DDIT4, DDX39B, DDX5, DDX6, DDX60, DDX60L, DEK, DENND3, DGUOK, DHX58, DMTF1, DNAJB1, DNAJB6, DNMT3A, DPPA4, DRAP1, DTX3L, DUS3L, DUSP2, DUT, DYNC1I2, DYNLRB1, DYNLT1, EEF1B2, EEF1G, EEF2, EHD4, EI24, EID2B, EIF2AK2, EIF2S2, EIF4A1, EIF4A2, EIF4EBP2, EIF5, ELF2, ELL, ELP3, EML4, ENC1, EPSTI1, ERCC5, ERICH3, ESD, ETV3, FAAP20, FAM169A, FBXL6, FBXO6, FBXW5, FCN1, FGF23, FGF8, FKBP3, FKBP5, FKBP8, FLNA, FNTA, FOSL2, FOXD2, FRMD3, FRY, FTH1, GALK1, GALNT3, GAPDH, GBP1, GGNBP2, GIMAP2, GIMAP4, GIMAP7, GINS2, GK5, GLG1, GNB2, GNG5, GOPC, GPR171, GPR85, GRK6, GSTP1, GTF2B, GTF3C1, H1-10, H1-2, H1-3, H1-4, H1-5, H2AC19, H3C10, H4C3, H4C6, H4C8, HBP1, HCST, HELZ2, HERC5, HERC6, HIGD2A, HIVEP1, HLA-DPB1, HLA-E, HMGA1, HNRNPA0, HNRNPA1, HNRNPAB, HNRNPDL, HNRNPL, HSP90AA1, HSPA1B, HSPA5, HSPA9, ICAM2, ICE1, IER2, IER3IP1, IFI16, IFI27, IFI35, IFI44, IFI44L, IFI6, IFIH1, IFIT1, IFIT2, IFIT3, IFIT5, IFITM1, IFITM2, IFITM3, IFNGR1, ILK, IMPDH2, INPP1, INSIG1, INTS15, IQSEC1, IRF1, IRF2BPL, IRF7, IRF9, IRS2, ISCA1, ISG15, ISG20, ISG20L2, ITGA4, ITGAM, ITK, ITM2A, ITM2B, ITPRIP, JAGN1, JARID2, JAZF1, JCHAIN, JMJD6, JUNB, KANSL2, KAT7, KBTBD2, KCTD5, KDM3A, KDM6B, KHDRBS1, KIF5B, KIR2DL3, KLF15, KLF2, KLF3, KLF6, KLHL11, KLHL28, KLRC2, KMT2D, KMT2E, KPNB1, KRCC1, KRT2, KRT86, LAP3, LATS1, LDHA, LEPROTL1, LGALS1, LGALS9, LGR6, LIME1, LITAF, LMBR1L, LMNB1, LPCAT1, LRRK1, LSM5, LSM7, LY6E, LYN, LYZ, MACF1, MAD2L1BP, MADD, MAN2B1, MAP1LC3B, MAP3K8, MAPKAP1, MARCKSL1, MCTP2, MDFIC, MED21, MED6, MEF2D, METRNL, MGAT4A, MIEF1, MITD1, MLEC, MNDA, MOAP1, MPST, MRFAP1, MRPL14, MRPL18, MRPL36, MRPL41, MRPL51, MRPL52, MRPS18C, MRPS21, MRPS31, MS4A6A, MSN, MT-CO1, MT-CO2, MT-CO3, MT-ND4, MT-ND6, MT1X, MT2A, MTERF4, MTFP1, MX1, MX2, MYBL1, MYH9, MYL12A, MYL6, MYO10, MZT2A, MZT2B, NBPF9, NCOA2, NDUFA11, NDUFA12, NDUFA13, NDUFA3, NDUFAF2, NDUFAF3, NDUFB1, NDUFB2, NDUFB3, NDUFB9, NDUFC1, NDUFS6, NELFCD, NEUROD1, NFATC2, NFATC3, NFE2L2, NFKBIA, NICOL1, NIP7, NME3, NMI, NONO, NOP10, NR3C1, NR4A1, NR4A2, NR4A3, NSUN4, NT5C3A, OAS1, OAS2, OAS3, OASL, OAZ1, OGA, OGT, OSER1, OST4, P2RY8, PABPC1, PALM2AKAP2, PANK2, PARP12, PARP14, PARP9, PCBP1, PCBP2, PCSK7, PDCD2, PDCL3, PDE4B, PDE4D, PDGFA, PDXP, PELI1, PER1, PFDN6, PFN1, PHF1, PHF11, PHLDA1, PHPT1, PIGBOS1, PIGT, PIK3R1, PIM1, PIP4K2C, PLAG1, PLEKHO1, PLSCR1, POFUT4, POLR2A, POLR2L, PPM1D, PPM1K, PPP1R16B, PPP2R5A, PRDX3, PRELID1, PRKCH, PRRC2B, PRRC2C, PRRG3, PRRT2, PRSS23, PRSS57, PSAP, PSMA1, PSMB8, PTCD3, PTGER4, PTOV1, PTP4A1, PTP4A2, PTPN18, PTPN7, PTPRA, PTPRE, PTRHD1, PTS, PTTG1, QRICH1, R3HDM4, RAB5B, RAB6A, RABGAP1, RAC1, RALGAPA1, RALGDS, RAP1GAP2, RASAL3, RASSF3, RASSF7, RBBP6, RBL2, RBM19, RBM3, RBMS1, RBX1, REL, REPIN1, RGS19, RHOH, RIGI, RIN2, RIN3, RINL, RNASEK, RNF11, RNF115, RNF149, RNF168, RNF187, RNPEPL1, RPL10A, RPL17, RPL26, RPL28, RPL29, RPL3, RPL35, RPL36, RPL36A, RPLP0, RPLP1, RPS10, RPS11, RPS19, RPS2, RPS27L, RPS9, RSAD2, RSRC2, RTP4, S100A10, S100A11, S100A12, S100A4, S100A8, S100A9, S1PR4, S1PR5, SAC3D1, SAG, SAMD9, SAMD9L, SAP130, SARAF, SAT1, SCYL3, SDC3, SDC4, SDCBP, SDE2, SDF2L1, SEC24B, SELENOH, SEM1, SEMA4D, SENP5, SERF2, SERINC1, SERPINA1, SERTAD1, SERTAD2, SETD2, SF3A1, SH2D1B, SH2D3C, SH3BGRL3, SHFL, SIAH2, SIX3, SKIL, SLA2, SLAMF6, SLC1A5, SLC25A19, SLC25A6, SLC2A3, SLC35D2, SLC38A1, SLC7A5, SLFN5, SMDT1, SNF8, SNRK, SNRPD2, SNRPE, SNX3, SOCS1, SORL1, SOX4, SP100, SP110, SPATS2L, SPOCK2, SPTAN1, SPTBN1, SRPK2, SRSF9, SSBP4, SSH1, SSNA1, ST6GALNAC6, ST8SIA6, STAG3, STAM, STAT2, STAT4, STING1, STK17B, STUB1, SULT1B1, SUPV3L1, SYNE1, SYNRG, SYS1, SYT14, TAF1, TAF1D, TALDO1, TAP1, TBX21, TCAF2, TCF25, TENT4B, TENT5A, TENT5C, TFDP1, TFDP2, TGFBR3, TGS1, THBS1, THUMPD1, TIPARP, TLE4, TLE5, TLN1, TMCC3, TMEM123, TMEM259, TMEM60, TMEM87A, TMIGD2, TMSB10, TNF, TNFAIP3, TNFSF10, TNFSF13B, TNRC6B, TOP1, TPGS1, TPM4, TRAF3IP3, TRAPPC1, TRIM5, TRIM69, TRIR, TRMO, TSHZ1, TSPYL1, TSR3, TTC17, TXNDC17, TYMP, U2AF1, UAP1, UBASH3B, UBC, UBE2F, UBL5, UBR2, UBXN6, UQCR10, USHBP1, USP18, USP36, UTRN, VAMP2, VAMP5, VAMP8, VIPR2, VPS37B, WDR47, WHRN, WIPF1, XAF1, YBX1, YIPF4, YME1L1, YPEL5, YWHAE, YWHAH, YWHAZ, ZBED8L, ZBP1, ZBTB1, ZC3H12A, ZCRB1, ZEB2, ZFAND3, ZFP36, ZFP36L2, ZMAT4, ZNF134, ZNF136, ZNF14, ZNF184, ZNF217, ZNF250, ZNF268, ZNF280B, ZNF317, ZNF331, ZNF335, ZNF350, ZNF394, ZNF429, ZNF430, ZNF460, ZNF644, ZNF688, ZNF791
Column: 13059_2024_3237_MOESM3_ESM.xlsx-Table_S7-DESeq2-Table_S7_Real_data_4_temporal_expression_gene_list

Genes (688): ABCB1, ABCC9, ABHD17A, ABHD4, ABLIM1, ABT1, ADAMTS10, ADD2, AGO2, AHNAK, AIF1, ALG13, AMFR, ANAPC11, ANK3, ANKHD1, ANKS1B, APOBEC3A, APP, ARHGEF12, ARHGEF26, ARID5B, ARL4C, ARL5B, ARMC10, ARPC5L, ASAH1, ASH1L, ATP13A2, ATP1B1, ATP5F1A, ATP5MC2, ATP5MK, ATP5PD, ATP5PF, ATP8A1, ATRIP, AURKAIP1, AVPI1, AZI2, AZIN1, B3GNT7, BATF, BAX, BAZ2A, BCAP29, BCL2, BCL2A1, BFAR, BHLHE40, BNIP3L, BRD2, BST2, BTG2, BZW1, C16orf54, C19orf53, C1GALT1, C1orf122, C1orf174, CAMK2G, CASS4, CATSPERG, CBR1, CCDC138, CCDC141, CCDC146, CCDC157, CCDC61, CCDC85B, CCND2, CCNI, CCNL2, CCNT1, CCR1, CD14, CD2, CD79B, CD81, CD83, CDC42SE1, CDH6, CDK17, CDK4, CDK5RAP1, CDKN1B, CDKN2D, CEBPD, CEMIP2, CFAP97, CHCHD10, CHD1, CHIC2, CHMP1B, CHMP2A, CHMP4A, CHMP4B, CHMP5, CHST5, CHTF8, CIMAP1B, CIRSR, CISD1, CISD3, CISH, CLDN11, CLIC2, CLP1, CMPK2, CNOT11, CNOT2, COA3, COA4, COL18A1, COL6A3, COL8A1, COLGALT2, COQ10B, COX5B, COX7A2, CPTP, CREM, CRLS1, CRY1, CRY2, CSNK1G3, CSRNP1, CST3, CTPS1, CXCR4, CYBA, CYTIP, DAAM1, DAD1, DAZAP2, DCTN4, DCTN6, DDB2, DDIT4, DDX39B, DDX5, DDX6, DDX60, DDX60L, DEK, DENND3, DERL1, DGUOK, DHCR7, DHRS1, DIMT1, DIP2A, DMTF1, DNAJB1, DNAJB6, DNMT3A, DNPH1, DPPA4, DTX3L, DUS3L, DUSP2, DYNC1I2, DYNLT1, EBAG9, EEF1G, EEF2, EHD4, EID2B, EIF2AK2, EIF2S2, EIF4A1, EIF4EBP2, EIF5, ELL, EMC8, ENC1, EPSTI1, ERCC5, ERICH3, ESD, ETV3, EXOC6B, FAAP20, FAM107A, FAM120AOS, FAM169A, FBXL6, FBXO6, FCN1, FFAR2, FGF23, FGF8, FKBP15, FKBP3, FKBP5, FKBP8, FLAD1, FOS, FOSL2, FOXN2, FPR1, FRMD3, FRY, FURIN, GABARAPL1, GALK1, GALNT3, GBP1, GIMAP2, GIMAP4, GK, GLG1, GNB2, GOPC, GPR171, GPR85, GRK6, GRPEL1, GSTP1, GTF2B, GTF3C1, GTPBP10, GZMK, H1-10, H1-2, H1-3, H1-4, H2AC19, H3C10, H4C8, HBB, HBP1, HCST, HELB, HELZ2, HERC5, HERC6, HIGD2A, HINT2, HINT3, HIVEP1, HLA-DMB, HLA-E, HMGA1, HMGN5, HNRNPA1, HNRNPAB, HNRNPL, HOXB4, HSPA1B, HSPA9, ICAM2, ICE1, IER2, IER3IP1, IFI16, IFI27, IFI35, IFI44, IFI44L, IFI6, IFIH1, IFIT1, IFIT2, IFIT3, IFITM3, IFNGR1, IMPDH2, INPP1, INSIG1, INTS15, IPCEF1, IQCE, IQSEC1, IRF1, IRF2BPL, IRF7, IRF9, IRS2, ISCA1, ISG15, ISG20, ISG20L2, ITGA2B, ITGA4, ITGAM, ITPR1, ITPRIP, JAGN1, JAZF1, JCHAIN, JMJD6, JOSD1, JPT2, JUNB, KANSL2, KAT7, KBTBD2, KDM3A, KDM6B, KHDRBS1, KIF5B, KIR2DL3, KLF15, KLF2, KLF3, KLHL11, KLHL28, KLRC2, KMT2D, KRCC1, KRT2, KRT86, LACTB, LAP3, LAPTM4A, LASP1NB, LATS1, LDHA, LEPROTL1, LGALS1, LGALS9, LITAF, LMBR1L, LMO4, LPCAT1, LSS, LY6E, LYZ, MAD2L1BP, MADD, MAFF, MAN2B1, MAP1LC3B, MAP3K8, MAPK14, MAPKAP1, MARCKSL1, MCTP2, MED21, MED6, METRNL, MGAT4A, MITD1, MLEC, MLYCD, MNDA, MOAP1, MPST, MRFAP1, MRPL18, MRPL36, MRPL51, MRPL52, MRPS18B, MRPS18C, MRPS21, MRPS31, MS4A6A, MT-CO1, MT-CO3, MT-ND4, MT-ND6, MT1E, MT1G, MT1X, MT2A, MTERF4, MTFP1, MX1, MX2, MYBL1, MYL12A, MYO10, MZT2A, MZT2B, NCOA2, NDUFA11, NDUFA12, NDUFAF3, NDUFB1, NDUFB2, NDUFB3, NDUFB5, NDUFB9, NDUFC1, NDUFC2, NDUFS6, NDUFV3, NEK7, NEUROD1, NFATC2, NFATC3, NFE2L2, NFKBIA, NICOL1, NIP7, NME6, NMI, NOP10, NR1D2, NR3C1, NR4A1, NR4A2, NR4A3, NT5C2, NT5C3A, NUDT18, OAS1, OAS2, OAS3, OASL, OGA, OGT, OSER1, P2RY8, PABPC1, PALM2AKAP2, PANK2, PARP10, PARP12, PARP14, PARP9, PCBP1, PCBP2, PCYT2, PDCD2, PDCL3, PDE4B, PDE4D, PDGFA, PDXP, PELI1, PER1, PFDN6, PFN1, PHLDA1, PHPT1, PIGBOS1, PIGT, PIK3R1, PIM1, PIP4K2C, PLBD1, PLEKHO1, PLSCR1, POLR2A, PPM1D, PPM1K, PPP1R3E, PPP2R5A, PRDX3, PRKCH, PRRC2B, PRRG3, PRRT2, PRSS57, PSMA1, PSMG1, PTCD3, PTGER4, PTOV1, PTP4A1, PTPRA, PTRHD1, PTS, QRICH1, R3HDM4, RAB3D, RAB5B, RABGAP1, RALGAPA1, RALGDS, RAP1GAP2, RASAL3, RASSF7, RBBP6, RBM19, RBM3, RBMS1, RBX1, RCC2, RCE1, REEP6, REL, REPIN1, RGS19, RGS2, RIGI, RIN2, RINL, RIPK2, RNASEK, RNF11, RNF115, RNF168, RNF187, RNF40, RNPEPL1, RPL36A, RPS10, RPS19, RPS2, RPS27L, RPS9, RSAD2, RTP4, S100A11, S100A12, S100A4, S100A8, S100A9, SAC3D1, SAG, SAMD9, SAMD9L, SAP130, SARAF, SC5D, SCYL3, SDC3, SDC4, SDCBP, SDE2, SDF2L1, SEC24B, SELENOH, SEMA4D, SENP5, SERINC1, SERTAD1, SERTAD2, SERTAD3, SETD2, SF3A1, SH2D3C, SHFL, SIAH2, SIRAL2, SIX3, SKIL, SLA2, SLAMF6, SLC1A5, SLC25A19, SLC25A29, SLC25A33, SLC2A3, SLC30A1, SLC35D2, SLC38A1, SLC4A2, SLC7A5, SLFN5, SMKR1, SNF8, SNRK, SNRPE, SNX3, SORL1, SOX4, SP100, SP110, SPACA9, SPATS2L, SPTAN1, SRM, SRPK2, SRSF9, SSBP4, SSH1, SSNA1, ST6GALNAC6, ST8SIA6, STAG3, STAM, STAT2, STAT4, STING1, STK17B, STUB1, SULT1B1, SUPV3L1, SYNRG, SYS1, SYT14, TAF1, TAF13, TAF1D, TBX21, TCAF2, TCF25, TENT4B, TENT5C, TFDP1, TFDP2, TGFBR3, TGS1, THBS1, THUMPD1, TIPARP, TLE4, TLN1, TLNRD1, TLR1, TMEM140, TMEM259, TMEM60, TMEM87A, TMIGD2, TMX2, TNF, TNFAIP3, TNFRSF18, TNFSF10, TNFSF13B, TNRC6B, TOP1, TOR2A, TPM4, TRAPPC1, TRIM5, TRIM69, TRMO, TRPC4AP, TSHZ1, TSPYL1, TSR3, TXNDC17, TYMP, U2AF1, UAP1, UBE2F, UBL5, UBXN6, UNC50, UQCC2, USP18, USP36, UTRN, VAMP2, VAMP8, VIPR2, VPS37B, WDR20, WDR47, WHRN, WIPF1, XAF1, YBX1, YIPF4, YME1L1, YPEL5, YWHAE, YWHAH, YWHAZ, ZBED8L, ZBP1, ZBTB1, ZC3H12A, ZCRB1, ZDHHC7, ZEB2, ZFAND3, ZFP36, ZFP36L2, ZMAT4, ZNF134, ZNF136, ZNF14, ZNF202, ZNF217, ZNF268, ZNF280B, ZNF317, ZNF322, ZNF331, ZNF335, ZNF350, ZNF394, ZNF429, ZNF430, ZNF460, ZNF524, ZNF688, ZNF791, ZNF92, ZSWIM6
Column: 13059_2024_3237_MOESM3_ESM.xlsx-Table_S7-edgeR-Table_S7_Real_data_4_temporal_expression_gene_list

Genes (133): ABCC9, ABCE1, ACOD1, AGBL4, AGBL5, AICDA, AKAP1, APOBEC3A, APOBEC3B, APOBEC3C, APOBEC3D, APOBEC3F, APOBEC3G, APOBEC3H, ATAD3A, ATG7, AZU1, BCL2, BCL2L1, BNIP3, BNIP3L, BPIFA1, BST2, CD207, CD40, CGAS, CLPB, CNOT7, CXCL10, DDIT4, EIF2AK2, EXOSC4, EXOSC5, F2RL1, FADD, FCN3, FLNA, G3BP1, IFI16, IFI27, IFI44L, IFI6, IFIH1, IFIT1, IFIT1B, IFIT2, IFIT3, IFIT5, IFITM1, IFITM2, IFITM3, IFNA2, IFNAR2, IFNB1, IFNE, IFNL1, IFNL2, IFNL3, IFNL4, IFNLR1, IL21, IL6, IRF1, IRF2, IRF3, IRF7, ISG15, ISG20, LILRB1, LYST, MAP3K14, MAVS, MICA, MLKL, MOV10, MX1, MX2, MYD88, NCBP3, NDUFAF4, NLRC5, NLRP1, NLRP9, NT5C3A, OAS1, OAS2, OAS3, OASL, OPRK1, PDE12, PHB1, PHB2, PLA2G10, PLSCR1, PMAIP1, PQBP1, PRF1, PTPRC, PYCARD, RELA, RIGI, RIPK3, RNASE1, RNASE2, RNASE6, RNASEL, RNF135, RSAD2, RTP4, SAMHD1, SERINC3, SERINC5, SETD2, SHFL, SKP2, SLFN11, SLFN13, STAT1, STAT2, STING1, TLR2, TLR3, TLR7, TLR8, TLR9, TRIM5, TRIM52, TRIM56, TTC4, ZBP1, ZDHHC1, ZDHHC11, ZMYND11
Column: 13059_2024_3237_MOESM3_ESM.xlsx-Table_S8-Table_S8_Real_data_4_validation_gene_list

Paper: PMC11020788 (part 3 of 3)
